Paper: PMC3026797
Gene lists read by software from the paper's tables and supplementary files (Rummagene). Names were converted to human gene symbols, whatever the organism studied; row order is not kept.

Column: pone.0015891.s003.doc-0-SYMBOL
Caption: USPs, 4 UCHs, 5 MJDs, 13 OTUs, and 12 JAMMs (listed and described in **Table S2**)  List of screened DUBs identified by their family name (UCH, USP, OTUBIAN, MACADO, JAMM), symbol (HUGO nomenclature, used throughout this paper), definition, aliases (if known), accession numbers (mRNA Acc ID, Prot Acc ID, and EST Acc/RZPD clones ID), function (see below), and relevant references. The column “TMA Expression” reports delectability in the ISH/TMA procedure. Functions were derived by merging information obtained from PubMed and the GeneCards Database (http://bioinfo1.weizmann.ac.il/genecards/index.shtml). n.a.: not available.(DOC)  Click here for additional data file
Genes (88): USP6, OTUB1, USP54, USP9X, USP43, USP24, EIF3F, PSMD14, USP21, MYSM1, MPND, USP42, USP5, USP19, USP53, USP49, USP44, ATXN3, STAMBPL1, USP22, YOD1, USP33, USP51, USP35, USP40, JOSD1, OTUB2, USP8, USP20, COPS5, OTUD1, USP32, USP15, TAF1D, USP14, USP2, USP38, USP13, USP31, OTUD6B, UCHL3, ATXN3L, STAMBP, USP3, OTUD7A, UCHL5, USP39, USP50, OTUD7B, PRPF8, OTUD5, TNFAIP3, USP29, USP45, USP12, PSMD7, USPL1, USP16, USP36, BRCC3, BAP1, OTUD4, CYLD, USP11, PAN2, OTUD3, USP46, USP48, USP7, USP10, USP47, USP34, USP26, ZRANB1, USP9Y, EIF3H, USP25, USP30, VCPIP1, JOSD2, USP4, USP18, UCHL1, USP1, USP37, USP28, USP17L2, COPS6
